Paper: PMC11911804
Source: Rummagene, which extracts columns of genes from supplementary tables. Genes are given as human symbols even where the study used another organism, and not in the table's order.

Column: ccr-24-2310_supplementary_table_s1_suppst1.xlsx-Sheet1-Supplementary_Table_S1_Adagrasib_CRISPR_screen_data
Genes (942): ABL1 ABL2 AGT AKR1B10 AKR1B15 AKT1 AKT1S1 AKT2 AKT3 ALDH1A1 AMBRA1 AOC1 APAF1 APC APC2 AR ARAF AREG ARF6 ARHGEF1 ARHGEF11 ARHGEF12 ARID1A ARNT ARNT2 ARRB1 ARRB2 ATF2 ATF4 ATF6B ATG10 ATG101 ATG12 ATG13 ATG14 ATG16L1 ATG16L2 ATG2A ATG2B ATG3 ATG4A ATG4B ATG4C ATG4D ATG5 ATG7 ATG9A ATG9B ATM ATR ATRX ATXN1L AURKB BAD BAK1 BAP1 BAX BBC3 BCL2 BCL2A1 BCL2L1 BCL2L11 BCR BECN1 BECN2 BID BIRC2 BIRC3 BIRC5 BIRC7 BMF BMI1 BNIP3 BPTF BRAF BRAP BRCA1 BRCA2 BRD1 BRD2 CA9 CALM1 CALM2 CALM3 CALY CAMK2A CAMK2B CAMK2D CAMK2G CAMKK2 CAPN1 CAPN2 CAPSL CASP3 CASP7 CASP8 CASP9 CBL CBX6 CCNA1 CCNA2 CCNB1 CCNB2 CCNB3 CCND1 CCND2 CCND3 CCNE1 CCNE2 CCNH CCNO CD19 CDC16 CDC20B CDC25A CDC25B CDC25C CDC45 CDC6 CDC7 CDCA5 CDCA7 CDH1 CDH11 CDH22 CDH4 CDK1 CDK2 CDK4 CDK6 CDK7 CDKN1A CDKN1B CDKN1C CDKN2A CDKN2B CDKN2C CDKN2D CEBPA CECR2 CENPM CFI CFLAR CH25H CHD8 CHEK1 CHEK2 CHUK CIC CIMIP2B CLIC3 CLSPN COMP CREB1 CREB3 CREB5 CREBBP CRK CRKL CRTC2 CSPG4 CTBP1 CTBP2 CTNNA1 CTNNA2 CTNNA3 CTNNB1 CUL1 CUL2 CUL3 CUL5 CX3CL1 CXCL1 CXCL12 CXCL14 CXCL8 CXCR4 CXXC1 CYCS CYP4B1 CYP4F12 DAB2IP DAPK1 DAPK2 DAPK3 DAXX DEPTOR DNAI3 DNAI7 DNMT3A DOCK5 DOT1L DUSP1 DUSP10 DUSP11 DUSP12 DUSP14 DUSP15 DUSP16 DUSP18 DUSP19 DUSP2 DUSP21 DUSP22 DUSP23 DUSP3 DUSP4 DUSP5 DUSP6 DUSP7 DUSP8 DUSP9 E2F1 E2F2 E2F3 E2F4 E2F5 E2F7 EED EFCAB12 EGF EGFR EGR1 EIF2AK3 EIF2AK4 EIF2S1 EIF4B EIF4E EIF4E1B EIF4E2 EIF4EBP1 ELK1 ELK4 ELP3 ENDOG ENKUR EP300 ERBB2 ERBB3 ERBB4 EREG ERLN ESCO2 ESR1 ESR2 ETS1 ETS2 ETV1 ETV4 ETV5 EXO1 EZH2 FADD FAM111B FAM81B FAS FASLG FBXW7 FGF1 FGF11 FGF13 FGF2 FGF5 FGFBP1 FGFR1 FGFR2 FGFR3 FGFR4 FH FIBCD1 FLT1 FLT3 FLT3LG FLT4 FOS FOSL1 FOXJ1 FOXO1 FOXO3 FOXO4 FOXO6 G0S2 G6PC1 G6PC2 G6PC3 GAB1 GAB2 GADD45A GADD45B GADD45G GAL GGT5 GH1 GH2 GHR GLS GNA11 GNA12 GNA13 GNAI1 GNAI2 GNAI3 GNAQ GNAS GNB1 GNB2 GNB3 GNB4 GNB5 GNG10 GNG11 GNG12 GNG13 GNG2 GNG3 GNG4 GNG5 GNG7 GNG8 GNGT1 GNGT2 GPX2 GPX3 GRB10 GRB2 GRIN1 GRIN2A GRIN2B GSK3B GSTA1 GSTA2 GSTA3 GSTA4 GSTA5 GSTM1 GSTM2 GSTM3 GSTM4 GSTM5 GSTO1 GSTO2 GSTP1 GSTT1 GSTT2 GSTT2B GTF2B HDAC1 HDAC10 HDAC2 HDAC3 HDAC8 HDAC9 HGF HIF1A HMGA1 HMGA2 HMGB1 HMMR HMOX1 HRAS HSPA5 HSPA9 IFNA1 IFNA10 IFNA13 IFNA14 IFNA16 IFNA17 IFNA2 IFNA21 IFNA4 IFNA5 IFNA6 IFNA7 IFNA8 IFNAR1 IFNAR2 IFNB1 IFNG IFNGR1 IFNGR2 IGBP1 IGF1 IGF1R IGF2 IGFBP6 IGFL1 IKBKB IKBKG IL11 IL12A IL12B IL12RB1 IL12RB2 IL13 IL13RA1 IL15 IL15RA IL1A IL1B IL1R1 IL1RAP IL2 IL23A IL23R IL2RA IL2RB IL2RG IL3 IL3RA IL4 IL4R IL5 IL5RA IL6 IL6R IL6ST IL7 IL7R IRAK1 IRAK4 IRS1 IRS2 IRS4 ITPR1 ITPR2 ITPR3 JADE1 JAK1 JAK2 JAK3 JUN JUND KAT2A KAT2B KAT5 KAT6A KAT6B KAT8 KDM3B KDM4C KDM5C KDM5D KDM6A KDM7A KDR KEAP1 KIT KITLG KLF4 KLK3 KMT2A KMT2D KMT2E KRAS KSR1 KSR2 L3MBTL1 L3MBTL2 L3MBTL3 LAD1 LAMTOR1 LAMTOR2 LAMTOR3 LAMTOR4 LAMTOR5 LEF1 LOX LOXL2 LPAR1 LPAR2 LPAR3 LPAR4 LPAR5 LPAR6 LPIN1 LRP5 LRP6 LRRC46 MAFG MAGI1 MAGI2 MAP2K1 MAP2K2 MAP2K3 MAP2K4 MAP2K5 MAP2K6 MAP2K7 MAP3K1 MAP3K11 MAP3K12 MAP3K13 MAP3K14 MAP3K19 MAP3K2 MAP3K20 MAP3K3 MAP3K4 MAP3K5 MAP3K6 MAP3K7 MAP3K8 MAP4K1 MAP4K2 MAP4K3 MAP4K4 MAPK1 MAPK10 MAPK11 MAPK12 MAPK13 MAPK14 MAPK3 MAPK7 MAPK8 MAPK8IP1 MAPK8IP2 MAPK8IP3 MAPK9 MAPKAP1 MAPKAPK2 MAPKAPK3 MAPKAPK5 MATK MAX MCL1 MDM2 MEGF6 MERTK MET MGP MKNK1 MKNK2 MLST8 MORN5 MRAS MSMB MTOR MX2 MXI1 MYB MYC MYEOV NANOG NCCRP1 NCMAP NEK10 NF1 NFE2 NFE2L2 NFKB1 NFKB2 NFKBIA NKX3-1 NLK NOS2 NOS3 NQO1 NR0B1 NR1H2 NR4A1 NR6A1 NRAS NRGN NSD2 NTRK1 NTRK2 NTSR1 NUPR1 PAFAH1B1 PAK1 PAK2 PAK3 PAK4 PAK5 PAK6 PAX8 PCK1 PCK2 PCNA PDGFRA PDGFRB PDPK1 PEAR1 PHF3 PHF5A PHLDA1 PHLDA2 PIK3AP1 PIK3C3 PIK3CA PIK3CB PIK3CD PIK3CG PIK3IP1 PIK3R1 PIK3R2 PIK3R3 PIK3R4 PIK3R5 PIK3R6 PIM1 PIM2 PKMYT1 PKN1 PKN2 PKN3 PLA1A PLA2G10 PLA2G12A PLA2G12B PLA2G1B PLA2G2A PLA2G2C PLA2G2D PLA2G2E PLA2G2F PLA2G3 PLA2G4A PLA2G4B PLA2G4C PLA2G4D PLA2G4E PLA2G4F PLA2G5 PLA2G6 PLAAT3 PLCB1 PLCB2 PLCB3 PLCB4 PLCE1 PLCG1 PLCG2 PLD1 PLD2 PLEKHG5 PLK1 PLK4 PMAIP1 POLR2L POU5F1 PPARD PPARG PPARGC1B PPFIA4 PPM1A PPM1B PPM1E PPP2CA PPP2CB PPP2R1A PPP2R1B PPP2R2A PPP2R2B PPP2R2C PPP2R2D PPP2R3A PPP2R3B PPP2R3C PPP2R5A PPP2R5B PPP2R5C PPP2R5D PPP2R5E PPP3CA PPP3CB PPP3CC PPP3R1 PPP3R2 PPP5C PRAP1 PRDM11 PRDM6 PRDM8 PRDX1 PRDX6 PRKAA1 PRKAA2 PRKACA PRKACB PRKACG PRKCA PRKCB PRKCD PRKCG PRKCQ PRKDC PRMT1 PRMT5 PRMT8 PTEN PTK2 PTP4A3 PTPA PTPN11 PTPN12 PTPN13 PTPN14 PTPN23 PTPN4 PTPN5 PTPN7 PTPRR RAB33B RAB42 RAB5A RAB5B RAB5C RAB7A RAB7B RAC1 RAC2 RAC3 RAF1 RALA RALB RALBP1 RALGDS RAP1A RAP1B RAPGEF2 RAPGEF5 RARA RARB RASA1 RASA2 RASA3 RASA4 RASA4B RASAL1 RASAL2 RASAL3 RASGRF1 RASGRF2 RASGRP1 RASGRP2 RASGRP3 RASGRP4 RASSF1 RASSF5 RB1 RBBP4 RBL1 RBL2 REL RELA RELB RERE RET RFLNB RGL1 RGL2 RHEB RHOA RICTOR RIN1 RIOX2 RIPK1 ROCK1 ROCK2 ROPN1L ROS1 RPL9 RPS6 RPS6KA1 RPS6KA2 RPS6KA3 RPS6KA4 RPS6KA5 RPS6KA6 RPS6KB1 RPS6KB2 RPTOR RRAGA RRAGB RRAGC RRAGD RRAS RRAS2 RRM2 RSPH1 RUMY2 RXRA RXRB RXRG S100A6 S100A8 S100A9 S100P SAXO2 SCD SCGB3A1 SERPINB1 SERPINE1 SERPINF2 SETD1A SETD1B SETD2 SETD3 SF3A3 SF3B3 SGK1 SGK2 SGK3 SH2D5 SHC1 SHC2 SHC3 SHC4 SHCBP1 SHOC2 SIRT1 SKA1 SKA3 SKP1 SKP2 SLC16A14 SLC2A1 SLC2A3 SLC38A9 SLC3A2 SLC47A2 SLC6A15 SLC7A5 SLC8A2 SMAD2 SMAD3 SMAD4 SMARCA2 SMARCB1 SMARCD2 SMARCE1 SMN1 SMNDC1 SMPD3 SNAI1 SNAI2 SND1 SNTN SOS1 SOS2 SOX2 SP1 SP140 SPC25 SPEF1 SPI1 SPIN3 SPIN4 SPP1 SPRY1 SPRY2 SPRY3 SPRY4 SRF STAC STAT1 STAT2 STAT3 STAT4 STAT5A STAT5B STAT6 STK11 STK3 STK4 STMN1 STRADA STRADB SUZ12 SYK SYNGAP1 TAB1 TAB2 TAF1 TAF3 TAOK1 TAOK2 TAOK3 TBK1 TBL1XR1 TCF3 TCF7 TCF7L1 TCF7L2 TCHH TDRD10 TEK TELO2 TERT TGFA TGFB1 TGFB2 TGFB3 TGFBR1 TGFBR2 THBS1 THBS2 THBS3 THBS4 TIPRL TLR1 TLR2 TLR4 TMEM156 TNF TNFRSF10A TNFRSF10B TNFRSF1A TNFSF10 TP53 TPR TRADD TRIM22 TRIM24 TSC1 TSC2 TTK TWIST1 TXN ULK1 ULK2 VEGFA VEGFB VEGFC VEGFD VGF VHL VIM VWF WEE1 WEE2 XIAP YEATS2 YEATS4 ZEB1 ZEB2 ZGPAT ZMYND10 ZNF106
